Paper: PMC2751770
Source: Rummagene, which extracts columns of genes from supplementary tables. Genes are given as human symbols even where the study used another organism, and not in the table's order.

Column: 1756-0500-2-180.nxml--Family
Caption: As shown in Table 2, 3, 4 and **5**  Conservation measures in the C-terminal regionITM2AITM2BITM2CGroup AGKN1GKN2TNMDLECT1group C
Genes (7): GKN1 ITM2B CNMD ITM2A GKN2 ITM2C TNMD
